Paper: PMC5453510
Gene lists read by software from the paper's tables and supplementary files (Rummagene). Names were converted to human gene symbols, whatever the organism studied; row order is not kept.

Column: v1.xml-Table_1-Transcript
Genes (8): COL1A2, COL3A1, COMP, DCN, GAPDH, MKX, SCX, TNC
